Source: Rummagene, which extracts columns of genes from supplementary tables. Genes are given as human symbols even where the study used another organism, and not in the table's order.

Genes (7): MBP, MED8, MAP2K3, DAB2, NOS1, DHX33, PLD5
Column: msb0010-0748.nxml--Gene; msb0010-0748-SD10.xlsx-Sheet1-SOURCE_DATA_FOR_FIGURE_7
Caption: of predicted changes to TIS efficiency, which we used to verify our predictions (Table **1**)  Somatic TIS mutations associated with tumorigenesisMAP2K3MBPNOS1PLD5DAB2MED8DHX33

Paper: PMC4299517
